Gene lists read by software from the paper's tables and supplementary files (Rummagene). Names were converted to human gene symbols, whatever the organism studied; row order is not kept.

Genes (2108): AADACL4, ABCA1, ABCG1, ABHD17A, ABR, ABT1, ABTB2, ABTB3, ACBD3, ACCSL, ACER3, ACKR2, ACKR5, ACO1, ACOT7, ACOX3, ACP4, ACP6, ACSL6, ACSS1, ACTB, ACVR1, ADAM33, ADAM8, ADAMDEC1, ADAMTS17, ADAMTS3, ADAMTS7, ADAMTS8, ADAMTSL1, ADARB1, ADCK1, ADCY2, ADCY3, ADCY5, ADCY6, ADCY9, ADGRE2, ADGRF3, ADGRL1, ADIPOQ, AFF1, AFG1L, AFTPH, AGAP1, AGFG1, AGFG2, AGO2, AGRP, AGTRAP, AGXT, AHCYL1, AHDC1, AHNAK, AHRR, AHSG, AIPL1, AIRIM, AK8, AKAP1, AKAP10, AKNA, AKR1B1, AKR1E2, AKT1, ALDH1A3, ALDH1L2, ALDH8A1, ALG9, ALK, ALLC, ALOX15B, ALOX5, ALOX5AP, ALX4, AMBRA1, AMDHD2, ANAPC1, ANAPC4, ANGPT1, ANGPT4, ANK1, ANKDD1A, ANKEF1, ANKRD1, ANKRD11, ANKRD2, ANKRD40CL, ANKRD9, ANKS1A, ANO4, ANP32E, ANXA4, ANXA6, AP1S1, AP2B1, AP2S1, AP3M2, AP5S1, APBA2, APBB2, APLP2, APOBEC4, APOL3, APOLD1, ARAP1, ARAP3, ARHGAP22, ARHGAP23, ARHGAP24, ARHGAP25, ARHGAP26, ARHGAP27, ARHGAP32, ARHGAP44, ARHGEF10, ARHGEF12, ARHGEF17, ARHGEF4, ARID1A, ARID3A, ARID5A, ARL14EP, ARL4C, ARMC2, ARMC7, ARMC9, ARMH1, ARRB2, ASAP1, ASB13, ASB4, ASIC2, ASL, ASNS, ASPG, ASXL1, ATAD3A, ATF3, ATOSA, ATP5IF1, ATXN10, ATXN2, AURKAIP1, AVEN, AZIN1, AZIN2, B3GNT7, B4GALNT3, BAHCC1, BAK1, BARX2, BATF3, BAZ2A, BBC3, BCAM, BCAN, BCAR3, BCAS1, BCAS3, BCL10, BCL11A, BCL2, BCL2L11, BCL6, BCL7C, BCL9L, BCOR, BCORL1, BCR, BDH1, BEND7, BFSP1, BICD2, BICDL1, BICRA, BIN1, BIN3, BIRC2, BLK, BLM, BMF, BMP10, BMP3, BMP8B, BNC2, BNIP5, BOC, BOD1, BORCS6, BRD2, BRD3, BRD4, BRF1, BRI3, BRINP2, BRME1, BSDC1, BSN, BST2, C11orf24, C14orf132, C14orf180, C16orf54, C16orf78, C17orf100, C17orf67, C19orf12, C19orf67, C19orf84, C1orf141, C1orf87, C2orf42, C3, C4orf36, C5AR1, C5orf15, C8orf33, CA10, CA5A, CABIN1, CABP1, CACNA1C, CACNA1E, CACNA1I, CACNA2D4, CADM3, CALCOCO1, CALHM4, CALM1, CALML6, CALY, CAMK2A, CAMK2D, CAMK2G, CAMSAP1, CAMSAP2, CAND2, CAP1, CAPN13, CAPN15, CAPN5, CAPSL, CAPZB, CARD10, CARD8, CARHSP1, CARM1, CARNMT1, CARS1, CAVIN1, CAVIN3, CBFA2T3, CBLC, CBX5, CBX7, CC2D2A, CCDC102A, CCDC137, CCDC149, CCDC167, CCDC169, CCDC171, CCDC178, CCDC197, CCDC200, CCDC32, CCDC57, CCDC6, CCDC69, CCDC7, CCDC74A, CCDC85C, CCDC88C, CCDC9, CCDC97, CCIN, CCL1, CCL17, CCL21, CCL28, CCN2, CCN4, CCN6, CCND3, CCNG1, CD109, CD180, CD1C, CD1D, CD248, CD27, CD276, CD300LB, CD38, CD4, CD5, CD69, CD82, CD83, CD9, CDC123, CDC14A, CDC42BPB, CDC42EP1, CDC42EP4, CDCA7, CDH23, CDHR3, CDK18, CDKN2AIP, CDS2, CDX2, CEACAM3, CELSR1, CENPF, CENPV, CEP19, CEP41, CEP68, CERS4, CES3, CES4A, CFAP251, CFAP45, CFAP61, CFL1, CFP, CGRRF1, CHD3, CHD7, CHGA, CHL1, CHLSN, CHPF, CHRM4, CHRNA1, CHRNA6, CHRNA9, CHRNB3, CHRNE, CHST13, CHST14, CHST3, CHST5, CIB2, CIDEA, CIITA, CIMAP2, CITED4, CIZ1, CKAP4, CKS2, CLCA4, CLCN4, CLCNKA, CLEC16A, CLEC18B, CLEC18C, CLEC3A, CLEC3B, CLIP2, CLMB, CLMP, CLN8, CLPB, CLPTM1L, CLU, CMKLR1, CMTM7, CNBD2, CNIH3, CNN1, CNOT11, CNPY1, CNTF, COA6, COA7, COIL, COL12A1, COL22A1, COL23A1, COL26A1, COL4A1, COL4A4, COL6A3, COL8A1, COLEC10, COLGALT2, COMT, COPB1, COPG1, COPS8, COPZ1, COPZ2, COQ7, CORIN, CORO1C, CORO2B, COX20, COX4I1, COX4I2, COX7B, CPB2, CPLX1, CPN2, CPNE5, CPPED1, CRACDL, CRB2, CREB3L1, CREB3L2, CRIP2, CRMP1, CROCC, CRTAM, CRTC1, CRTC3, CRYBG2, CSF1R, CSK, CSMD1, CSNK1D, CSNK1E, CST7, CTBP2, CTDP1, CTDSP1, CTF1, CTIF, CTNNA1, CTNNBIP1, CTNNBL1, CTNND2, CTSB, CUX1, CX3CR1, CXCL13, CXCL17, CXXC5, CYB561, CYFIP1, CYFIP2, CYLD, CYP11A1, CYP19A1, CYP26B1, CYP2W1, CYP8B1, CYRIA, CYS1, CYSTM1, CYTH4, DAAM1, DAB1, DAB2IP, DAD1, DAGLB, DAPK1, DAPK2, DAZL, DBN1, DCAF11, DCDC2C, DCHS2, DCLK2, DCPS, DCST1, DCSTAMP, DCTD, DDC, DDIT4, DEFB132, DEGS2, DENND2A, DENND3, DEPDC5, DERL1, DGKG, DHH, DHRS3, DHX34, DHX35, DIAPH1, DIP2C, DIPK1A, DIPK1B, DIS3L2, DLL4, DLX3, DLX5, DMAC1, DMRTA1, DMWD, DNAH14, DNAH17, DNAJA1, DNAJA2, DNAJB12, DNAJB6, DNAJC5B, DNM1, DNM2, DNMT3A, DNMT3B, DOCK10, DOK2, DOK7, DOT1L, DPCD, DPEP1, DPH2, DPH3, DPYSL2, DPYSL4, DRC10, DRC7, DST, DTNB, DTNBP1, DTX2, DUS3L, DUSP10, DUSP12, DUSP26, DUSP4, DUSP9, DYNC1H1, DYNC1I1, DYNC1LI2, DYNLT5, DYSF, E2F2, EBF1, EBF2, ECE1, EEF2K, EEPD1, EFCAB13, EFCC1, EFNA3, EFNA4, EFNA5, EFNB2, EFR3B, EGFLAM, EGFR, EGR3, EHF, EHMT1, EIF1, EIF2AK1, EIF2AK2, EIF3K, EIF4B, EIF4G2, ELAPOR1, ELAPOR2, ELF3, ELF4, ELK3, ELL, ELN, EMID1, EMILIN2, EML6, EMP1, EMP3, ENAH, ENC1, ENDOU, ENG, ENPEP, ENTPD4, ENTREP1, EP400, EPB41L1, EPG5, EPHA3, EPM2A, EPPK1, EPS15L1, ERC1, ERCC1, ERICH1, ERICH4, ESRRB, ETS1, ETS2, ETV3, ETV3L, ETV6, EVL, EXOC2, EXOC3L4, EXOC4, EXTL1, EXTL3, F5, FA2H, FABP6, FAM110D, FAM111A, FAM120B, FAM131C, FAM135A, FAM156A, FAM156B, FAM167A, FAM174B, FAM178B, FAM193A, FAM20B, FAM86B1, FAM9A, FAM9C, FAR2, FARP1, FASLG, FBLN1, FBN3, FBXO16, FBXO32, FBXO48, FBXW4, FBXW7, FCGR1A, FCHSD2, FCMR, FCRL4, FGD2, FGD3, FGD5, FGF1, FGF19, FGFBP2, FGFR4, FGGY, FKRP, FKTN, FLYWCH1, FLYWCH2, FMNL1, FMNL3, FMOD, FNDC3B, FNDC5, FOCAD, FOS, FOSL2, FOXC2, FOXJ2, FOXK1, FOXP4, FOXS1, FPR1, FPR2, FRMD4A, FRMD4B, FSAF1, FURIN, FXN, FXYD3, FXYD4, FZD2, FZD7, GAB2, GAB3, GABBR2, GABRG3, GABRR1, GABRR3, GAD1, GALK2, GALNT14, GALNT6, GALNT7, GALNT8, GALR3, GAN, GAP43, GARIN4, GAS7, GATA4, GATAD2B, GBP6, GCLC, GCM1, GCNT1, GDF11, GDF6, GDF7, GDPD2, GDPD5, GEM, GFI1B, GFOD2, GINS3, GINS4, GIPR, GLI2, GLI3, GLIS2, GLRX, GLRX5, GNA12, GNA15, GNG2, GNG7, GNG8, GNGT2, GNL1, GOLGA7B, GORASP2, GP1BB, GP9, GPA33, GPAM, GPAT2, GPATCH4, GPBP1, GPC5, GPR12, GPR132, GPR142, GPR143, GPR151, GPR19, GPR3, GPR61, GPR84, GPRC5A, GPRC5C, GPX8, GRAMD1B, GRAMD2B, GRAMD4, GRAP2, GRAPL, GRB2, GRB7, GRHL2, GRID1, GRID2IP, GRIP1, GRPEL1, GRTP1, GSDMA, GSE1, GSK3A, GSN, GSTO2, GSTT1, GTF2A1, GTF2IRD1, GTF3C1, GTPBP3, GUCA1A, GUCY2D, GYPE, H2AC12, H3-3A, H3-5, H6PD, HABP2, HACD2, HADH, HAND1, HAP1, HAUS1, HAUS8, HCRTR1, HDAC4, HDAC5, HDHD5, HEATR5A, HEATR6, HECTD4, HEMK1, HERC1, HERC3, HERPUD1, HES3, HEXB, HEYL, HGH1, HHAT, HIP1, HIVEP2, HIVEP3, HLA-DOA, HLA-DOB, HLA-DQB2, HLF, HMG20A, HMGB1, HMSD, HMX3, HOXA7, HOXC8, HPCAL1, HPD, HPN, HPS1, HPSE, HRG, HRH1, HRH2, HS1BP3, HS6ST1, HSBP1, HSD17B12, HSD17B3, HSD17B4, HSF2BP, HSP90AB1, HSPB1, HSPG2, HTR1D, HVCN1, ICAM2, ID1, ID2, IFFO2, IFI6, IFNLR1, IFT81, IGDCC3, IGF1R, IGF2BP2, IGFBP2, IGFBP5, IGSF22, IGSF9, IHH, IL16, IL17C, IL17F, IL21R, IL2RB, IL32, IL37, IL4R, IL9, IMPA2, IMPDH1, INAVA, INF2, INHBB, INO80, INPP5A, INPP5F, INSC, INSR, INTS13, IQSEC1, IRAK2, IRF1, IRF2, IRF2BPL, IRF5, IRS1, ISLR2, ITGA3, ITGA9, ITGAD, ITGB1, ITGB5, ITK, ITPR2, ITPRIPL1, ITSN2, JADE2, JARID2, JCAD, JDP2, JMJD1C, JMJD6, JPH3, JPH4, JUN, KALRN, KANK1, KANSL1, KASH5, KAT6A, KBTBD11, KBTBD8, KCNAB2, KCNE3, KCNIP1, KCNJ11, KCNK16, KCNK17, KCNK18, KCNK9, KCNMB1, KCNN1, KCNQ3, KCNS3, KCTD12, KCTD15, KCTD20, KCTD5, KCTD7, KDM1A, KDM4B, KDM6B, KDM8, KIAA0319L, KIAA1614, KIAA1671, KIF1C, KIF21B, KIF3C, KIF5C, KIRREL1, KIRREL3, KLF9, KLHDC4, KLHL25, KLHL5, KLRF1, KMT2A, KPNA2, KREMEN1, KRTCAP2, KTN1, KYAT1, KYAT3, LAIR1, LAMC3, LAMP2, LAPTM4A, LAPTM5, LARGE1, LARP1, LASP1, LBH, LCP2, LDB3, LDHD, LEO1, LEP, LGALS2, LGALS9, LGMN, LGR6, LHPP, LHX2, LIF, LILRA6, LIMD1, LIMS1, LIPA, LLPH, LMAN1, LMNA, LMX1A, LOXL1, LOXL2, LOXL4, LPAR3, LPCAT1, LPIN1, LPO, LPXN, LRBA, LRCOL1, LRFN3, LRIG1, LRP1, LRP2, LRP3, LRP5, LRPPRC, LRRC14B, LRRC20, LRRC32, LRRC8C, LRRC9, LRRFIP1, LRRK1, LRTM2, LRTOMT, LSM4, LTBP4, LTF, LTO1, LY6E, LYL1, LYPD3, LYSMD4, LYST, MAB21L3, MACC1, MACF1, MACROD1, MACROD2, MAD1L1, MAG, MAGIX, MAMSTR, MAN1C1, MANSC1, MAP2K3, MAP2K5, MAP3K13, MAP3K7, MAP7, MAP7D2, MAPK14, MAPK7, MAPKAP1, MAPKAPK2, MARF1, MARK2, MARK4, MARVELD3, MAST2, MAST3, MATN2, MATN4, MAU2, MBLAC1, MBNL2, MCHR1, MCM9, MCOLN2, MCTP2, MEAK7, MED12L, MED28, MED29, MEF2C, MEF2D, MEI1, MEOX1, MEPE, MESP1, METTL2B, MFAP3, MFN2, MGAT4A, MGAT5, MGLL, MGST3, MICAL2, MIER1, MIGA2, MINAR2, MITF, MKNK2, MLPH, MLXIP, MLXIPL, MMAA, MMP16, MMP17, MMP2, MMP24OS, MMP28, MMRN2, MOG, MOGAT3, MON1B, MORN1, MORN3, MPEG1, MPP2, MPP7, MPPED1, MPZL1, MRGPRG, MRGPRX2, MRM1, MROH8, MRPL15, MRPL39, MRPL48, MRPS14, MRPS18A, MRPS22, MRPS23, MS4A10, MSH2, MSH3, MSH6, MSI2, MSL3, MSN, MSRA, MTA1, MTAP, MTCL2, MTFR2, MTHFD2L, MTHFS, MTMR10, MTMR12, MTMR14, MTSS1, MTUS2, MUC8, MVB12B, MXRA7, MYBPC3, MYCBP2, MYCL, MYH11, MYH13, MYL10, MYL12B, MYL2, MYLK, MYLK2, MYLK4, MYO18A, MYO1B, MYO1D, MYO1E, MYO1F, MYO1H, MYO5C, MYO7B, MYOM2, MYOZ3, MYSM1, N4BP1, N4BP3, NAA40, NANOS3, NAPG, NARF, NARS1, NAV1, NAV2, NAV3, NCF1, NCK2, NCOR2, NCR2, NDRG2, NDRG4, NDST1, NDUFAF6, NDUFB4, NEB, NEDD9, NEK6, NEK8, NEMF, NEMP1, NENF, NES, NFAM1, NFASC, NFATC2, NFATC2IP, NFIA, NFIC, NFIX, NHERF1, NHP2, NHS, NIBAN2, NID1, NIF3L1, NINJ1, NINJ2, NKAIN1, NKD2, NLRP1, NLRP12, NLRP3, NLRP6, NMT2, NMUR1, NOC4L, NOL4, NOL4L, NOM1, NOTUM, NOX5, NPAS4, NPEPPS, NPIPB15, NPL, NPPA, NPPC, NPTX1, NPTX2, NR4A1, NRGN, NRSN2, NRXN2, NSFL1C, NSRP1, NT5M, NTRK3, NTSR1, NUBP1, NUCKS1, NUFIP1, NUGGC, NUMBL, NUP210, NUP214, NUTM2A, NXPH3, NXPH4, NYX, OAF, OAT, OCEL1, OCSTAMP, ODAD1, ODAPH, ODC1, ONECUT3, OPALIN, OPRD1, OPRK1, OPTC, OR10AD1, OR1D5, OR2T4, OR4N4, OR51D1, OR5B21, OR6J1, ORAI2, OSBPL11, OSBPL3, OSBPL6, OTOG, OTOR, OTP, OTUD3, OXER1, P2RX1, P2RX7, P2RY2, P2RY6, PABPC3, PABPN1, PACS1, PACS2, PAG1, PALLD, PALM, PARVB, PAX8, PBX1, PCBD1, PCDH15, PCDH7, PCK2, PCSK6, PDCD6IP, PDE4A, PDE4B, PDE4D, PDGFB, PDGFRB, PDGFRL, PDLIM1, PDLIM3, PDPK1, PDZD4, PDZD7, PEBP4, PELO, PEPD, PER1, PEX14, PEX39, PFDN1, PFKFB3, PFKFB4, PGA3, PGBDF, PGF, PHACTR3, PHB1, PHETA1, PHF19, PHF2, PHLDA1, PHLDB1, PHYKPL, PIBF1, PICK1, PIEZO1, PIF1, PIGN, PIGT, PIGX, PIK3AP1, PIK3C2B, PIK3CG, PIK3R3, PIK3R5, PIK3R6, PIM1, PIP5K1C, PIRT, PITPNC1, PITPNM2, PKIG, PKMYT1, PLA2G1B, PLA2G2C, PLA2G2F, PLAGL1, PLCB4, PLCG2, PLCL2, PLCXD2, PLEKHA2, PLEKHA6, PLEKHG6, PLEKHO2, PLIN3, PLLP, PLOD2, PLXNA1, PLXNC1, PLXND1, PNMA2, PNOC, POC1A, PODXL, POFUT3, POLDIP3, POLG, POLR1C, POP1, POR, POU2AF1, POU2AF2, POU2F1, POU2F2, POU6F2, PPARGC1B, PPIAL4G, PPIL2, PPIP5K2, PPM1H, PPP1R18, PPP1R1A, PPP1R1B, PPP1R21, PPP1R36, PPP1R3F, PPP1R8, PPP2R2B, PPP2R5C, PPP5C, PRAG1, PRAM1, PRAME, PRCD, PRDM11, PRDM14, PRDM7, PRDM8, PRELID3B, PREX1, PRICKLE3, PRKACG, PRKAG2, PRKCB, PRKCD, PRKCE, PRKCH, PRKG1, PRKRA, PRMT7, PROB1, PROC, PROM1, PRP4K, PRPF19, PRPH2, PRPS1, PRR16, PRR18, PRR36, PRRC2B, PRSS22, PRSS51, PSAP, PSD2, PSEN2, PSMD14, PSMD6, PSMG4, PTCH1, PTDSS1, PTGDR2, PTGER4, PTGIS, PTGS1, PTK2, PTMA, PTP4A3, PTPN1, PTPN2, PTPN3, PTPRC, PTPRE, PTPRJ, PTTG1, PTTG1IP, PWWP2B, PXDNL, PXYLP1, QPRT, QTGAL, R3HCC1L, RAB11FIP4, RAB11FIP5, RAB17, RAB21, RAB24, RAB35, RAB40B, RAB7A, RABAC1, RABGAP1L, RAD51, RAD9A, RALGAPA2, RALGDS, RALGPS1, RAMP1, RANBP3, RANBP6, RAP1GAP2, RAPGEF1, RAPGEF2, RAPGEF4, RASA3, RASA4B, RASEF, RASSF4, RASSF5, RASSF6, RASSF7, RBBP7, RBFOX2, RBM15, RBM20, RBM38, RBPJ, RBPJL, RBPMS, RBPMS2, RBSN, RCN3, RCOR1, RD3, REEP2, RELT, REM2, REN, REXO1, RFPL4AL1, RFX1, RFX2, RGMA, RGS10, RGS12, RGS16, RGS20, RGS6, RGS9, RGSL1, RHBDF2, RHBDL3, RHBG, RHCG, RHOBTB2, RHPN1, RHPN2, RIC3, RIMBP2, RIMS1, RIMS3, RIN1, RIN2, RIN3, RIOK2, RIPOR1, RIPOR2, RLBP1, RMC1, RMI2, RNASE2, RNASE3, RNASE4, RNF111, RNF123, RNF130, RNF144A, RNF152, RNF157, RNF220, RNF38, RNF4, RNF6, RNFT2, ROBO1, ROBO3, ROCK1, ROPN1, RPH3AL, RPIA, RPL26L1, RPL29, RPL32, RPL37A, RPL39, RPN1, RPS14, RPS19BP1, RPS21, RPS24, RPS3, RPS6KA2, RPTOR, RRAS2, RRBP1, RRP12, RSRP1, RSU1, RTN2, RTN4IP1, RTN4R, RTN4RL2, RUBCN, RUFY1, RUNX1, RUNX2, RUNX3, RXRA, RXRG, RYK, S100A10, S100A2, S100A6, S100P, SACK1A, SACK1D, SAMD11, SAMD12, SART1, SASH1, SAXO6, SBF1, SBK1, SBK2, SCAI, SCAMP4, SCAND3, SCARA5, SCARB1, SCCPDH, SCGB1C2, SCGB2B2, SCIMP, SCMH1, SCML4, SCN5A, SCN7A, SCOC, SCPEP1, SCX, SDK2, SEL1L, SEL1L3, SELPLG, SEMA4B, SEMA4F, SEMA5B, SEMA6D, SEMA7A, SERINC2, SERPINB5, SERPINE1, SERTAD1, SERTAD2, SETD1B, SETD9, SETMAR, SEZ6L, SFSWAP, SFXN1, SFXN2, SFXN3, SGCA, SH2B1, SH2B2, SH2B3, SH2D4A, SH2D4B, SH3BGRL3, SH3BP2, SH3GL1, SH3GL3, SH3PXD2A, SH3PXD2B, SH3TC1, SHANK2, SHH, SHISA2, SHISA4, SHISA8, SHLD1, SHROOM3, SIAH2, SIGLEC10, SIK1, SIPA1, SIRT3, SKAP1, SKI, SKOR1, SLC12A7, SLC12A8, SLC15A1, SLC15A4, SLC16A2, SLC17A9, SLC18A1, SLC19A1, SLC1A2, SLC1A3, SLC1A4, SLC22A15, SLC25A29, SLC25A33, SLC25A47, SLC25A51, SLC26A9, SLC28A2, SLC2A1, SLC2A11, SLC2A12, SLC2A14, SLC2A3, SLC2A7, SLC33A1, SLC35A1, SLC35B4, SLC35F5, SLC35F6, SLC36A1, SLC36A4, SLC38A12, SLC38A2, SLC39A11, SLC39A13, SLC39A3, SLC41A1, SLC43A1, SLC4A3, SLC4A8, SLC4A9, SLC52A1, SLC5A10, SLC6A11, SLC6A17, SLC6A5, SLC7A10, SLC7A5, SLC9A1, SLC9D1, SLCO2B1, SLITRK5, SLTM, SLURP1, SMAD3, SMAP2, SMARCA4, SMARCC1, SMARCD3, SMCO1, SMG6, SMG9, SMIM12, SMOC1, SMPD1, SMS, SMUG1, SNAI1, SNAP47, SND1, SNRNP70, SNX10, SNX19, SNX29, SNX30, SNX5, SNX9, SOBP, SOCS2, SOCS3, SORBS1, SORL1, SOX10, SOX13, SOX7, SP1, SPACA5, SPACA9, SPAG6, SPAG9, SPARC, SPATA31F3, SPATA6, SPEF2, SPEN, SPINK2, SPINK4, SPMAP2L, SPNS3, SPOCD1, SPOCK2, SPON1, SPON2, SPP2, SPR, SPRED2, SPRING1, SPRY4, SQOR, SRCIN1, SRF, SRP9, SRRM3, SRSF3, SRSF7, SSBP3, SSBP4, SSC4D, SSC5D, SSH1, ST18, ST3GAL1, ST3GAL2, ST3GAL3, ST6GALNAC6, STAB2, STAC2, STARD13, STARD7, STARD9, STAT3, STC2, STEEP1, STH, STIM1, STK10, STMN1, STMN3, STOML1, STRA8, STX2, STXBP1, STXBP2, SUFU, SULF2, SULT2B1, SUN3, SUSD2, SUSD3, SVIL, SWT1, SYF2, SYN2, SYN3, SYNC, SYNE3, SYNGR2, SYNJ2, SYNM, SYT15, SYT2, SYTL4, TAC4, TACC1, TACC3, TAF12, TAF1B, TANC1, TANC2, TAPT1, TARBP1, TAS2R40, TASP1, TBATA, TBC1D1, TBC1D14, TBC1D16, TBC1D20, TBC1D2B, TBC1D5, TBC1D7, TBCB, TBCD, TBPL1, TBX21, TCF3, TCF4, TCF7, TCF7L1, TCF7L2, TCL1B, TCP11L1, TCTN1, TDRP, TEAD1, TEAD4, TECR, TECTB, TEF, TENM2, TENM4, TENT4A, TENT5B, TERF2, TESPA1, TEX15, TEX19, TEX2, TEX261, TEX264, TEX44, TEX9, TFAP2E, TFEB, TFIP11, TG, TGM3, TGM5, TGM6, THAP12, THAP4, THBS4, THRA, TIAM1, TICAM1, TIMM17B, TIMM21, TIMP3, TIPE3, TLE2, TLN1, TLR10, TLR5, TM2D3, TMBIM1, TMC1, TMC7, TMCC2, TMCO4, TMEM119, TMEM121, TMEM123, TMEM132B, TMEM14A, TMEM163, TMEM17, TMEM170B, TMEM179, TMEM18, TMEM181, TMEM183A, TMEM192, TMEM201, TMEM204, TMEM217, TMEM230, TMEM247, TMEM260, TMEM270, TMEM40, TMEM44, TMEM63A, TMEM88, TMIE, TMIGD3, TMOD2, TMSB4X, TNFRSF10B, TNFRSF13B, TNFRSF1B, TNFSF8, TNFSF9, TNIP3, TNK2, TNRC6C, TNS1, TNS3, TOM1, TOMM20, TOP1, TOX2, TP53TG3B, TPBGL, TPD52L2, TPGS1, TPH2, TPRG1L, TRA2B, TRABD2A, TRAF4, TRANK1, TRAPPC11, TRAPPC9, TRIM16, TRIM2, TRIM47, TRIM56, TRIM69, TRIM7, TRIM8, TRIM9, TRIO, TRMT11, TRMT6, TRMT9B, TRNP1, TRPC6, TRUB2, TSC22D1, TSC22D3, TSGA10, TSHZ1, TSHZ2, TSKU, TSPAN14, TSPAN18, TSPAN9, TSPOAP1, TSPYL2, TTC1, TTC39B, TTC7B, TTI1, TTLL11, TTLL2, TTLL5, TUBA1C, TUBB2A, TUBGCP3, TUBGCP6, TULP1, TULP4, TUNAR, TXLNB, TXN2, TXNIP, TXNRD1, TYW2, U2SURP, UBAC1, UBASH3B, UBC, UBE2D2, UBE2F, UBE2H, UBE2J1, UBE2Z, UBL4B, UBR2, UBR4, UBTD2, UBXN11, UBXN6, UCK2, UGGT2, UGT3A2, ULBP3, ULK2, UMODL1, UNC13A, UNC5CL, UPB1, UPK3A, URGCP, URM1, USHBP1, USP10, USP18, USP2, USP20, USP7, USP9X, UST, UTP25, UVRAG, VASH1, VAV1, VAV3, VDAC1, VDAC3, VEGFA, VPS18, VPS26C, VPS37C, VPS53, VPS8, VSIR, VTI1B, VWF, WAC, WDR11, WDR25, WDR35, WDR88, WDTC1, WFDC1, WLS, WNT10A, WNT5B, WNT8B, WSB1, WTIP, WWC1, WWOX, XBP1, XIRP1, XIRP2, XKR6, XPR1, XXYLT1, XYLT1, YAE1, YPEL5, YTHDC2, YY1, ZAP70, ZBTB32, ZBTB35, ZBTB38, ZBTB43, ZBTB7B, ZC3H12A, ZC3H12D, ZCCHC14, ZCCHC2, ZCCHC24, ZDHHC11, ZDHHC7, ZFAND3, ZFAT, ZFP36L1, ZFYVE28, ZMIZ1, ZMYND8, ZNF101, ZNF107, ZNF185, ZNF2, ZNF202, ZNF287, ZNF365, ZNF385C, ZNF395, ZNF423, ZNF487, ZNF496, ZNF506, ZNF512B, ZNF57, ZNF580, ZNF596, ZNF608, ZNF622, ZNF648, ZNF664, ZNF683, ZNF689, ZNF692, ZNF705B, ZNF705G, ZNF706, ZNF710, ZNF763, ZNF77, ZNF772, ZNF775, ZNF777, ZNF787, ZNF792, ZNF831, ZNF839, ZNF844, ZNF862, ZNG1B, ZNRF1, ZP4, ZRANB1, ZSCAN2, ZSWIM4
Column: 13059_2021_2466_MOESM5_ESM.xlsx-InsulatorTargets-Unnamed_20
Caption: we found 716 increased ATAC-seq peaks (fold change > 2, FDR-corrected p value < 0.0**5**)  Additional file 5: Supplementary Tables-Tables S4. Insulator targets

Genes (1616): ADNP, ADNP2, AEBP1, AEBP2, AHCTF1, AHDC1, AHR, AHRR, AIRE, AKAP8, AKAP8L, AKNA, ALX1, ALX3, ALX4, ANHX, ANKZF1, AR, ARGFX, ARHGAP35, ARID2, ARID3A, ARID3B, ARID3C, ARID5A, ARID5B, ARNT, ARNT2, ARX, ASCL1, ASCL2, ASCL3, ASCL4, ASCL5, ASH1L, ATF1, ATF2, ATF3, ATF4, ATF5, ATF6, ATF6B, ATF7, ATMIN, ATOH1, ATOH7, ATOH8, BACH1, BACH2, BARHL1, BARHL2, BARX1, BARX2, BATF, BATF2, BATF3, BAZ2A, BAZ2B, BBX, BCL11A, BCL11B, BCL6, BCL6B, BHLHA15, BHLHA9, BHLHE22, BHLHE23, BHLHE40, BHLHE41, BMAL1, BMAL2, BNC1, BNC2, BPTF, BRF2, BSX, CAMTA1, CAMTA2, CARF, CASZ1, CBLL2, CBX2, CC2D1A, CCDC169-SOHLH2, CCDC17, CDC5L, CDX1, CDX2, CDX4, CEBPA, CEBPB, CEBPD, CEBPE, CEBPG, CEBPZ, CENPA, CENPB, CENPT, CGGBP1, CHAMP1, CHCHD3, CIC, CLOCK, CPEB1, CPXCR1, CREB1, CREB3, CREB3L1, CREB3L2, CREB3L3, CREB3L4, CREB5, CREBL2, CREBZF, CREM, CRX, CSRNP1, CSRNP2, CSRNP3, CTCF, CTCFL, CUX1, CUX2, CXXC1, CXXC4, CXXC5, DACH1, DACH2, DBP, DBX1, DBX2, DDIT3, DEAF1, DLX1, DLX2, DLX3, DLX4, DLX5, DLX6, DMBX1, DMRT1, DMRT2, DMRT3, DMRTA1, DMRTA2, DMRTB1, DMRTC2, DMTF1, DNMT1, DNTTIP1, DOT1L, DPF1, DPF3, DPRX, DR1, DRAP1, DRGX, DUX4, DUXA, DZIP1, E2F1, E2F2, E2F3, E2F4, E2F5, E2F6, E2F7, E2F8, E4F1, EBF1, EBF2, EBF3, EBF4, EEA1, EGR1, EGR2, EGR3, EGR4, EHF, ELF1, ELF2, ELF3, ELF4, ELF5, ELK1, ELK3, ELK4, EMX1, EMX2, EN1, EN2, EOMES, EPAS1, ERF, ERG, ESR1, ESR2, ESRRA, ESRRB, ESRRG, ESX1, ETS1, ETS2, ETV1, ETV2, ETV3, ETV3L, ETV4, ETV5, ETV6, ETV7, EVX1, EVX2, FAM170A, FBXL19, FERD3L, FEV, FEZF1, FEZF2, FIGLA, FIZ1, FLI1, FLYWCH1, FOS, FOSB, FOSL1, FOSL2, FOXA1, FOXA2, FOXA3, FOXB1, FOXB2, FOXC1, FOXC2, FOXD1, FOXD2, FOXD3, FOXD4, FOXD4L1, FOXD4L3, FOXD4L4, FOXD4L5, FOXD4L6, FOXE1, FOXE3, FOXF1, FOXF2, FOXG1, FOXH1, FOXI1, FOXI2, FOXI3, FOXJ1, FOXJ2, FOXJ3, FOXK1, FOXK2, FOXL1, FOXL2, FOXM1, FOXN1, FOXN2, FOXN3, FOXN4, FOXO1, FOXO3, FOXO4, FOXO6, FOXP1, FOXP2, FOXP3, FOXP4, FOXQ1, FOXR1, FOXR2, FOXS1, GABPA, GATA1, GATA2, GATA3, GATA4, GATA5, GATA6, GATAD2A, GATAD2B, GBX1, GBX2, GCM1, GCM2, GFI1, GFI1B, GLI1, GLI2, GLI3, GLI4, GLIS1, GLIS2, GLIS3, GLMP, GLYR1, GMEB1, GMEB2, GPBP1, GPBP1L1, GRHL1, GRHL2, GRHL3, GSC, GSC2, GSX1, GSX2, GTF2B, GTF2I, GTF2IRD1, GTF2IRD2, GTF2IRD2B, GTF3A, GZF1, HAND1, HAND2, HBP1, HDX, HELT, HES1, HES2, HES3, HES4, HES5, HES6, HES7, HESX1, HEY1, HEY2, HEYL, HHEX, HIC1, HIC2, HIF1A, HIF3A, HINFP, HIVEP1, HIVEP2, HIVEP3, HLF, HLX, HMBOX1, HMG20A, HMG20B, HMGA1, HMGA2, HMGN3, HMX1, HMX2, HMX3, HNF1A, HNF1B, HNF4A, HNF4G, HOMEZ, HOXA1, HOXA10, HOXA11, HOXA13, HOXA2, HOXA3, HOXA4, HOXA5, HOXA6, HOXA7, HOXA9, HOXB1, HOXB13, HOXB2, HOXB3, HOXB4, HOXB5, HOXB6, HOXB7, HOXB8, HOXB9, HOXC10, HOXC11, HOXC12, HOXC13, HOXC4, HOXC5, HOXC6, HOXC8, HOXC9, HOXD1, HOXD10, HOXD11, HOXD12, HOXD13, HOXD3, HOXD4, HOXD8, HOXD9, HSF1, HSF2, HSF4, HSF5, HSFX1, HSFY1, HSFY2, IKZF1, IKZF2, IKZF3, IKZF4, IKZF5, INSM1, INSM2, IRF1, IRF2, IRF3, IRF4, IRF5, IRF6, IRF7, IRF8, IRF9, IRX1, IRX2, IRX3, IRX4, IRX5, IRX6, ISL1, ISL2, ISX, JAZF1, JDP2, JRK, JRKL, JUN, JUNB, JUND, KAT7, KCMF1, KCNIP3, KDM2A, KDM2B, KDM5B, KIN, KLF1, KLF10, KLF11, KLF12, KLF13, KLF14, KLF15, KLF16, KLF17, KLF2, KLF3, KLF4, KLF5, KLF6, KLF7, KLF8, KLF9, KMT2A, KMT2B, L3MBTL1, L3MBTL3, L3MBTL4, LBX1, LBX2, LCOR, LCORL, LEF1, LEUTX, LHX1, LHX2, LHX3, LHX4, LHX5, LHX6, LHX8, LHX9, LIN28A, LIN28B, LIN54, LMX1A, LMX1B, LTF, LYL1, MAF, MAFA, MAFB, MAFF, MAFG, MAFK, MAX, MAZ, MBD1, MBD2, MBD3, MBD4, MBD6, MBNL2, MECOM, MECP2, MEF2A, MEF2C, MEF2D, MEIS1, MEIS2, MEIS3, MEOX1, MEOX2, MESP1, MESP2, MGA, MITF, MIXL1, MKX, MLX, MLXIP, MLXIPL, MNT, MNX1, MSANTD1, MSANTD3, MSANTD4, MSC, MSGN1, MSX1, MSX2, MTERF1, MTERF2, MTERF3, MTERF4, MTF1, MTF2, MXD1, MXD3, MXD4, MXI1, MYB, MYBL1, MYBL2, MYC, MYCL, MYCN, MYF5, MYF6, MYNN, MYOD1, MYOG, MYPOP, MYRF, MYRFL, MYSM1, MYT1, MYT1L, MZF1, NACC2, NAIF1, NANOG, NANOGNB, NANOGP8, NCOA1, NCOA2, NCOA3, NEUROD1, NEUROD2, NEUROD4, NEUROD6, NEUROG1, NEUROG2, NEUROG3, NFAT5, NFATC1, NFATC2, NFATC3, NFATC4, NFE2, NFE2L1, NFE2L2, NFE2L3, NFIA, NFIB, NFIC, NFIL3, NFIX, NFKB1, NFKB2, NFX1, NFXL1, NFYA, NFYB, NFYC, NHLH1, NHLH2, NKRF, NKX1-1, NKX1-2, NKX2-1, NKX2-2, NKX2-3, NKX2-4, NKX2-5, NKX2-6, NKX2-8, NKX3-1, NKX3-2, NKX6-1, NKX6-2, NKX6-3, NME2, NOBOX, NOTO, NPAS1, NPAS2, NPAS3, NPAS4, NR0B1, NR1D1, NR1D2, NR1H2, NR1H3, NR1H4, NR1I2, NR1I3, NR2C1, NR2C2, NR2E1, NR2E3, NR2F1, NR2F2, NR2F6, NR3C1, NR3C2, NR4A1, NR4A2, NR4A3, NR5A1, NR5A2, NR6A1, NRF1, NRL, OLIG1, OLIG2, OLIG3, ONECUT1, ONECUT2, ONECUT3, OSR1, OSR2, OTP, OTX1, OTX2, OVOL1, OVOL2, OVOL3, PA2G4, PATZ1, PAX1, PAX2, PAX3, PAX4, PAX5, PAX6, PAX7, PAX8, PAX9, PBX1, PBX2, PBX3, PBX4, PCGF2, PCGF6, PDX1, PEG3, PGR, PHF1, PHF20, PHF21A, PHOX2A, PHOX2B, PIN1, PITX1, PITX2, PITX3, PKNOX1, PKNOX2, PLAG1, PLAGL1, PLAGL2, PLSCR1, POGK, POU1F1, POU2AF1, POU2F1, POU2F2, POU2F3, POU3F1, POU3F2, POU3F3, POU3F4, POU4F1, POU4F2, POU4F3, POU5F1, POU5F1B, POU5F2, POU6F1, POU6F2, PPARA, PPARD, PPARG, PRDM1, PRDM10, PRDM12, PRDM13, PRDM14, PRDM15, PRDM16, PRDM2, PRDM4, PRDM5, PRDM6, PRDM8, PRDM9, PREB, PRMT3, PROP1, PROX1, PROX2, PRR12, PRRX1, PRRX2, PTF1A, PURA, PURB, PURG, RAG1, RARA, RARB, RARG, RAX, RAX2, RBAK, RBCK1, RBPJ, RBPJL, RBSN, REL, RELA, RELB, REPIN1, REST, REXO4, RFX1, RFX2, RFX3, RFX4, RFX5, RFX6, RFX7, RFX8, RHOXF1, RHOXF2, RHOXF2B, RLF, RORA, RORB, RORC, RREB1, RUNX1, RUNX2, RUNX3, RXRA, RXRB, RXRG, SAFB, SAFB2, SALL1, SALL2, SALL3, SALL4, SATB1, SATB2, SCAND3, SCMH1, SCML4, SCRT1, SCRT2, SCX, SEBOX, SETBP1, SETDB1, SETDB2, SGSM2, SHOX, SHOX2, SIM1, SIM2, SIX1, SIX2, SIX3, SIX4, SIX5, SIX6, SKI, SKIL, SKOR1, SKOR2, SLC2A4RG, SMAD1, SMAD3, SMAD4, SMAD5, SMAD9, SMYD3, SNAI1, SNAI2, SNAI3, SNAPC2, SNAPC4, SNAPC5, SOHLH1, SOHLH2, SON, SOX1, SOX10, SOX11, SOX12, SOX13, SOX14, SOX15, SOX17, SOX18, SOX2, SOX21, SOX3, SOX30, SOX4, SOX5, SOX6, SOX7, SOX8, SOX9, SP1, SP100, SP110, SP140, SP140L, SP2, SP3, SP4, SP5, SP6, SP7, SP8, SP9, SPDEF, SPEN, SPI1, SPIB, SPIC, SPZ1, SRCAP, SREBF1, SREBF2, SRF, SRY, ST18, STAT1, STAT2, STAT3, STAT4, STAT5A, STAT5B, STAT6, TAL1, TAL2, TBP, TBPL1, TBPL2, TBR1, TBX1, TBX10, TBX15, TBX18, TBX19, TBX2, TBX20, TBX21, TBX22, TBX3, TBX4, TBX5, TBX6, TBXT, TCF12, TCF15, TCF20, TCF21, TCF23, TCF24, TCF3, TCF4, TCF7, TCF7L1, TCF7L2, TCFL5, TEAD1, TEAD2, TEAD3, TEAD4, TEF, TERF1, TERF2, TET1, TET2, TET3, TFAP2A, TFAP2B, TFAP2C, TFAP2D, TFAP2E, TFAP4, TFCP2, TFCP2L1, TFDP1, TFDP2, TFDP3, TFE3, TFEB, TFEC, TGIF1, TGIF2, TGIF2LX, TGIF2LY, THAP1, THAP10, THAP11, THAP2, THAP3, THAP4, THAP5, THAP6, THAP7, THAP8, THAP9, THRA, THRB, THYN1, TIGD1, TIGD2, TIGD3, TIGD4, TIGD5, TIGD6, TIGD7, TLX1, TLX2, TLX3, TMF1, TOPORS, TP53, TP63, TP73, TPRX1, TRAFD1, TRERF1, TRPS1, TSC22D1, TSHZ1, TSHZ2, TSHZ3, TTF1, TWIST1, TWIST2, UBP1, UNCX, USF1, USF2, VAX1, VAX2, VDR, VENTX, VEZF1, VSX1, VSX2, WIZ, WT1, XBP1, XPA, YBX1, YBX2, YBX3, YY1, YY2, ZBED1, ZBED11, ZBED2, ZBED3, ZBED4, ZBED5, ZBED6, ZBTB1, ZBTB10, ZBTB11, ZBTB12, ZBTB14, ZBTB16, ZBTB17, ZBTB18, ZBTB2, ZBTB20, ZBTB21, ZBTB22, ZBTB24, ZBTB25, ZBTB26, ZBTB3, ZBTB32, ZBTB33, ZBTB34, ZBTB35, ZBTB37, ZBTB38, ZBTB39, ZBTB4, ZBTB40, ZBTB41, ZBTB42, ZBTB43, ZBTB44, ZBTB45, ZBTB46, ZBTB47, ZBTB48, ZBTB49, ZBTB5, ZBTB6, ZBTB7A, ZBTB7B, ZBTB7C, ZBTB8A, ZBTB8B, ZBTB9, ZC3H8, ZEB1, ZEB2, ZFAT, ZFHX2, ZFHX3, ZFHX4, ZFP1, ZFP14, ZFP2, ZFP28, ZFP3, ZFP30, ZFP37, ZFP41, ZFP42, ZFP57, ZFP62, ZFP64, ZFP69, ZFP69B, ZFP82, ZFP90, ZFP91, ZFP92, ZFPM1, ZFPM2, ZFTA, ZFX, ZFY, ZGLP1, ZGPAT, ZHX1, ZHX2, ZHX3, ZIC1, ZIC2, ZIC3, ZIC4, ZIC5, ZIK1, ZIM2, ZIM3, ZKSCAN1, ZKSCAN2, ZKSCAN3, ZKSCAN4, ZKSCAN5, ZKSCAN7, ZKSCAN8, ZMAT1, ZMAT4, ZNF10, ZNF100, ZNF101, ZNF107, ZNF112, ZNF114, ZNF117, ZNF12, ZNF121, ZNF124, ZNF132, ZNF133, ZNF134, ZNF135, ZNF136, ZNF138, ZNF14, ZNF140, ZNF141, ZNF142, ZNF143, ZNF146, ZNF148, ZNF154, ZNF155, ZNF157, ZNF16, ZNF160, ZNF165, ZNF169, ZNF17, ZNF174, ZNF175, ZNF177, ZNF18, ZNF180, ZNF181, ZNF182, ZNF184, ZNF189, ZNF19, ZNF195, ZNF197, ZNF2, ZNF20, ZNF200, ZNF202, ZNF205, ZNF207, ZNF208, ZNF211, ZNF212, ZNF213, ZNF214, ZNF215, ZNF217, ZNF219, ZNF22, ZNF221, ZNF222, ZNF223, ZNF224, ZNF225, ZNF226, ZNF227, ZNF229, ZNF23, ZNF230, ZNF232, ZNF233, ZNF234, ZNF235, ZNF236, ZNF239, ZNF24, ZNF248, ZNF25, ZNF250, ZNF251, ZNF253, ZNF254, ZNF256, ZNF257, ZNF26, ZNF260, ZNF263, ZNF264, ZNF266, ZNF267, ZNF268, ZNF273, ZNF274, ZNF275, ZNF276, ZNF277, ZNF28, ZNF280A, ZNF280B, ZNF280C, ZNF280D, ZNF281, ZNF282, ZNF283, ZNF284, ZNF285, ZNF286A, ZNF287, ZNF292, ZNF296, ZNF3, ZNF30, ZNF300, ZNF302, ZNF304, ZNF311, ZNF316, ZNF317, ZNF318, ZNF319, ZNF32, ZNF320, ZNF322, ZNF324, ZNF324B, ZNF326, ZNF329, ZNF331, ZNF333, ZNF334, ZNF335, ZNF337, ZNF33A, ZNF33B, ZNF34, ZNF341, ZNF343, ZNF345, ZNF346, ZNF347, ZNF35, ZNF350, ZNF354A, ZNF354B, ZNF354C, ZNF358, ZNF362, ZNF365, ZNF366, ZNF367, ZNF37A, ZNF382, ZNF383, ZNF384, ZNF385A, ZNF385B, ZNF385C, ZNF385D, ZNF391, ZNF394, ZNF395, ZNF396, ZNF397, ZNF398, ZNF404, ZNF407, ZNF408, ZNF410, ZNF414, ZNF415, ZNF416, ZNF417, ZNF418, ZNF419, ZNF420, ZNF423, ZNF425, ZNF426, ZNF428, ZNF429, ZNF43, ZNF430, ZNF431, ZNF432, ZNF433, ZNF436, ZNF438, ZNF439, ZNF44, ZNF440, ZNF441, ZNF442, ZNF443, ZNF444, ZNF445, ZNF446, ZNF449, ZNF45, ZNF451, ZNF454, ZNF460, ZNF461, ZNF462, ZNF467, ZNF468, ZNF469, ZNF470, ZNF471, ZNF473, ZNF474, ZNF479, ZNF48, ZNF480, ZNF483, ZNF484, ZNF485, ZNF486, ZNF487, ZNF488, ZNF490, ZNF491, ZNF492, ZNF493, ZNF496, ZNF497, ZNF500, ZNF501, ZNF502, ZNF503, ZNF506, ZNF507, ZNF510, ZNF511, ZNF512, ZNF512B, ZNF513, ZNF514, ZNF516, ZNF517, ZNF518A, ZNF518B, ZNF519, ZNF521, ZNF524, ZNF525, ZNF526, ZNF527, ZNF528, ZNF529, ZNF530, ZNF532, ZNF534, ZNF536, ZNF540, ZNF541, ZNF543, ZNF544, ZNF546, ZNF547, ZNF548, ZNF549, ZNF550, ZNF551, ZNF552, ZNF554, ZNF555, ZNF556, ZNF557, ZNF558, ZNF559, ZNF560, ZNF561, ZNF562, ZNF563, ZNF564, ZNF565, ZNF566, ZNF567, ZNF568, ZNF569, ZNF57, ZNF570, ZNF571, ZNF572, ZNF573, ZNF574, ZNF575, ZNF576, ZNF577, ZNF578, ZNF579, ZNF580, ZNF581, ZNF582, ZNF583, ZNF584, ZNF585A, ZNF585B, ZNF586, ZNF587, ZNF587B, ZNF589, ZNF592, ZNF594, ZNF595, ZNF596, ZNF597, ZNF598, ZNF599, ZNF600, ZNF605, ZNF606, ZNF607, ZNF608, ZNF609, ZNF610, ZNF611, ZNF613, ZNF614, ZNF615, ZNF616, ZNF618, ZNF619, ZNF620, ZNF621, ZNF623, ZNF624, ZNF625, ZNF626, ZNF627, ZNF628, ZNF629, ZNF630, ZNF639, ZNF641, ZNF644, ZNF646, ZNF648, ZNF649, ZNF652, ZNF653, ZNF654, ZNF655, ZNF658, ZNF66, ZNF660, ZNF662, ZNF664, ZNF665, ZNF667, ZNF668, ZNF669, ZNF670, ZNF671, ZNF672, ZNF674, ZNF675, ZNF676, ZNF677, ZNF678, ZNF679, ZNF680, ZNF681, ZNF682, ZNF683, ZNF684, ZNF687, ZNF688, ZNF689, ZNF69, ZNF691, ZNF692, ZNF695, ZNF696, ZNF697, ZNF699, ZNF7, ZNF70, ZNF701, ZNF703, ZNF704, ZNF705A, ZNF705B, ZNF705D, ZNF705G, ZNF706, ZNF707, ZNF708, ZNF709, ZNF71, ZNF710, ZNF711, ZNF713, ZNF714, ZNF716, ZNF717, ZNF718, ZNF721, ZNF724, ZNF726, ZNF727, ZNF728, ZNF729, ZNF730, ZNF732, ZNF735, ZNF736, ZNF737, ZNF74, ZNF740, ZNF746, ZNF747, ZNF749, ZNF750, ZNF75A, ZNF75D, ZNF76, ZNF761, ZNF763, ZNF764, ZNF765, ZNF766, ZNF768, ZNF77, ZNF770, ZNF771, ZNF772, ZNF773, ZNF774, ZNF775, ZNF776, ZNF777, ZNF778, ZNF780A, ZNF780B, ZNF782, ZNF783, ZNF784, ZNF785, ZNF786, ZNF787, ZNF789, ZNF79, ZNF790, ZNF791, ZNF792, ZNF793, ZNF799, ZNF8, ZNF80, ZNF800, ZNF804A, ZNF804B, ZNF805, ZNF808, ZNF81, ZNF813, ZNF814, ZNF816, ZNF821, ZNF823, ZNF827, ZNF829, ZNF83, ZNF830, ZNF831, ZNF835, ZNF836, ZNF837, ZNF84, ZNF841, ZNF843, ZNF844, ZNF845, ZNF846, ZNF85, ZNF850, ZNF852, ZNF853, ZNF860, ZNF865, ZNF875, ZNF878, ZNF879, ZNF880, ZNF883, ZNF888, ZNF891, ZNF90, ZNF91, ZNF92, ZNF93, ZNF98, ZNF99, ZSCAN1, ZSCAN10, ZSCAN12, ZSCAN16, ZSCAN18, ZSCAN2, ZSCAN20, ZSCAN21, ZSCAN22, ZSCAN23, ZSCAN25, ZSCAN26, ZSCAN29, ZSCAN30, ZSCAN31, ZSCAN32, ZSCAN4, ZSCAN5A, ZSCAN5B, ZSCAN5C, ZSCAN9, ZUP1, ZXDA, ZXDB, ZXDC, ZZZ3
Column: 13059_2021_2466_MOESM6_ESM.xls-Elife_2020_Oct_1_9_e57858-raw_data_were_from_Elife_2020_Oct_1_9_e57858
Caption: expression at proteome and phosphoproteome levels and integrated them with ATAC-seq and RNA-seq (Fig. **6**)  Additional file 6: Supplementary Table-Tables S5. MAGeCK analysis of CRISPR screen

Paper: PMC8386078 (part 1 of 2)
